Paper: PMC8683560
Gene lists read by software from the paper's tables and supplementary files (Rummagene). Names were converted to human gene symbols, whatever the organism studied; row order is not kept.

Column: CAM4-10-8944-s002.docx-0-Gene
Caption: SPTA1, FLG, NAV3, and FAT3 had higher mutation rates in the high‐risk group (Table **S1**)  Table S1‐S2  Click here for additional data file
Genes (20): ANK2 COL11A1 CSMD1 CSMD3 FAT3 FLG KEAP1 KRAS LRP1B MUC16 NAV3 PCDH15 RYR2 SPTA1 TP53 TTN USH2A XIRP2 ZFHX4 ZNF536
